Paper: PMC11534875
Gene lists read by software from the paper's tables and supplementary files (Rummagene). Names were converted to human gene symbols, whatever the organism studied; row order is not kept.

Column: Table1.xlsx-Table_S2-Unnamed_5; Table1.xlsx-Table_S3-Supplementary_Data_Table_S3_Characteristics_of_the_genetic_instrument_variables_for_the_41_Cytokines_at_the_genome-wide_significance_level_p_5_10_5; Table1.xlsx-Table5-Unnamed_1; Table1.xlsx-Table_S9-Supplementary_Data_Table_S9_MR-presso_analysis_of_41cytokines_on_heart_failure; Table1.xlsx-Table_S10-Unnamed_1; and 1 more
Genes (24): CSF1, KITLG, IL17A, IL4, IL7, IL2, IL13, IL5, HGF, CCL2, IL18, TNFSF10, IL9, IL10, CCL27, IL6, MIF, CSF3, IL1RN, CCL7, CXCL9, CCL5, CXCL10, VEGFA

Column: Table1.xlsx-Table_S11-Supplementary_Data_Table_S11_Heterogeneity_tests_of_heart_failure_on_41cytokines; Table1.xlsx-Table_S12-Supplementary_Data_Table_S12_Horizontal_pleiotropy_of_heart_failure_on_41cytokines; Table1.xlsx-Table_S14-Unnamed_1
Genes (25): TNF, CXCL10, IL7, CXCL9, IL1RN, IL4, CCL7, CSF1, IL18, MIF, VEGFA, CCL5, IL6, CSF3, IL2, TNFSF10, KITLG, CCL2, HGF, IL13, IL5, CCL27, IL17A, IL9, IL10
